Paper: PMC7925689 (part 7 of 7)
Source: Rummagene, which extracts columns of genes from supplementary tables. Genes are given as human symbols even where the study used another organism, and not in the table's order.

Column: 41467_2021_21687_MOESM6_ESM.xlsx-E_A549_peaks-Unnamed_8
Caption: acute activation and repression, and HIF1A chromatin binding as measured by ChIP-seq (Supplementary Data **3**)  Supplementary Data 3
Genes (1669): AAAS, AACS, AAK1, ABCA1, ABCB11, ABCB7, ABCC1, ABCC3, ABCC4, ABCD3, ABHD10, ABHD17C, ABI1, ABL2, ABR, ABRAXAS1, ABTB2, ACADM, ACAN, ACBD5, ACE, ACER3, ACHE, ACO1, ACO2, ACOT2, ACOT9, ACSF3, ACSM6, ADAM17, ADAMTSL1, ADAR, ADCY8, ADGRE1, ADGRF4, ADGRL1, ADIPOR2, ADPRS, ADRA1A, ADTRP, AFAP1, AGL, AGO4, AGR3, AGRN, AHRR, AIFM2, AJUBA, AK2, AK3, AK4, AK7, AKAP1, AKAP10, AKAP12, AKAP6, AKAP8, AKAP9, AKNA, AKR1B15, AKR1E2, ALCAM, ALDH1A3, ALDH8A1, ALDOA, ALDOC, ALG3, ALKBH5, ALKBH8, AMOTL2, ANGEL1, ANGPTL4, ANK1, ANKDD1A, ANKEF1, ANKH, ANKRD1, ANKRD13A, ANKRD13B, ANKRD17, ANKRD29, ANKRD37, ANKRD42, ANKRD9, ANKS1B, ANO5, ANO7, ANP32A, ANXA2, ANXA4, AOAH, AOPEP, AP1S3, AP2A2, AP3M2, AP3S2, AP4E1, APH1B, API5, APLNR, APLP1, APOL1, APOL2, APOLD1, APRT, ARB2A, ARFGEF2, ARHGAP18, ARHGAP27, ARHGAP45, ARHGEF10, ARHGEF10L, ARHGEF16, ARHGEF17, ARHGEF6, ARID3A, ARK2N, ARL4A, ARL4C, ARL6, ARPP19, ARRDC1, ARSD, ASAH2B, ASAP1, ASB11, ASB9, ASCC2, ASF1A, ATF1, ATF4, ATG10, ATG4C, ATL1, ATL2, ATOH7, ATP11B, ATP1B3, ATP2B4, ATP2C1, ATP6V0D2, ATP8B3, ATP9A, ATXN10, AUH, AXL, AZIN2, B3GALNT2, B3GNT5, B9D2, BACC1, BACH1, BATF3, BAZ2A, BBS5, BCAS3, BCL2A1, BCL2L10, BCL6, BCL7A, BCOR, BICC1, BICRA, BIN1, BIRC3, BIRC6, BLNK, BLOC1S4, BLOC1S6, BLTP2, BMI1, BMP4, BMP6, BMPER, BNC2, BNIP3, BNIP5, BOC, BPGM, BRD2, BRSK2, BTBD1, BTBD10, BTBD16, BTBD3, BTBD7, BTN3A2, C10orf143, C12orf56, C12orf57, C18orf21, C18orf32, C1GALT1C1, C1S, C1orf52, C2orf15, C2orf42, C2orf69, C2orf78, C3orf62, C5orf47, C6, C6orf118, C7orf33, C7orf57, C8orf58, C9orf153, CA1, CA12, CA4, CA5B, CA9, CACNA1A, CACNG1, CACNG5, CADM1, CADM2, CAGE1, CALCOCO1, CALM2, CAMK1D, CAPN2, CAPN9, CBFA2T2, CBLB, CBLC, CBX6, CBX7, CCAR1, CCDC110, CCDC126, CCDC134, CCDC172, CCDC181, CCDC183, CCDC22, CCDC57, CCDC70, CCDC80, CCDC86, CCDC88C, CCDC90B, CCDC91, CCN1, CCN4, CCNB2, CCNG2, CCNJL, CCNY, CCR8, CCSAP, CD164, CD180, CD247, CD300LF, CD302, CD320, CD6, CD63, CD99L2, CDA, CDC16, CDC42BPG, CDC73, CDCP1, CDH1, CDIN1, CDK2AP1, CDK5R2, CDKN2AIP, CDKN2D, CDRT4, CEP350, CER1, CFAP126, CFAP20, CFAP46, CGRRF1, CHAF1B, CHAMP1, CHD9, CHEK1, CHI3L1, CHIC2, CHIT1, CHKA, CHMP1B, CHMP2B, CHORDC1, CHST15, CHST3, CHST5, CHST7, CIMIP2A, CIMIP2C, CLASP2, CLCNKB, CLDN1, CLDN23, CLK1, CLK3, CLMP, CLP1, CLPB, CLPP, CLYBL, CMKLR1, CMTM3, CMTM4, CMTM7, CNIH2, CNNM1, CNNM2, CNNM3, CNTF, CNTLN, CNTN4, COA6, COG7, COL13A1, COL1A2, COL23A1, COL27A1, COL28A1, COL5A1, COL6A3, COL8A1, COLEC11, COMMD10, COP1, COPB1, CORO1C, CORO2A, COX16, COX20, COX5A, COX7A2L, CPA2, CPEB4, CPN2, CPNE2, CPOX, CPXM2, CRADD, CREB3L1, CREBZF, CRELD1, CRH, CRIM1, CRKL, CROCC, CRY1, CRYBG3, CSRNP1, CTBP2, CTCF, CTDSP1, CTTN, CUL9, CXCL13, CXCL6, CXXC5, CYB561D1, CYB5A, CYB5R4, CYBA, CYLC2, CYP1B1, CYP20A1, CYP24A1, CYP2C9, CYP2S1, CYP3A4, CYP46A1, CYP7A1, CYREN, CYRIA, CYRIB, DAZAP1, DBNL, DBX1, DCAF1, DCAF4, DCAF5, DCBLD2, DCLK2, DCLK3, DCUN1D5, DDAH2, DDIT4, DDR2, DDX18, DDX39A, DDX3X, DDX47, DDX60L, DECR1, DEFB115, DENND1A, DENND4C, DEPDC1B, DET1, DGCR8, DGKZ, DHPS, DHRS3, DHX15, DIS3L2, DMAC1, DMBT1, DMRTA1, DNAJC11, DNM2, DOCK10, DOK6, DORIP1, DPP9, DPYSL2, DPYSL3, DPYSL4, DTNBP1, DTWD2, DUSP10, DVL2, DYNC1H1, DYNC2I2, DYRK1A, DYRK4, E2F3, E2F8, EBAG9, EBP, ECSIT, ECT2, EDARADD, EDEM1, EDN2, EEA1, EEF1A2, EEIG1, EFCAB6, EFEMP1, EFEMP2, EFNA5, EFNB2, EGFR, EGLN1, EGLN3, EGR1, EHMT1, EHMT2, EIF4E, EIF5, EIF5A, ELAVL2, ELOVL1, EMSY, ENKUR, ENO1, ENO2, ENOSF1, ENOX1, EPAS1, EPB41L4B, EPC2, EPOP, EPSTI1, EQTN, ERCC4, ERGIC1, ERI1, ESR1, ESR2, ESRRA, ESRRB, ESRRG, ETFBKMT, ETS2, EVA1B, EVA1C, EVI5, EXOC6, EXT1, EYA3, F2RL1, FAABTP, FAAP100, FABP12, FABP2, FABP5, FADS2, FAM107B, FAM110A, FAM117B, FAM168A, FAM168B, FAM171A1, FAM174A, FAM177A1, FAM193B, FAM220A, FAM81A, FAN1, FAT1, FAT3, FBXL17, FBXO21, FBXO22, FBXO42, FBXW4, FCHSD2, FDFT1, FEM1C, FEZ2, FGF1, FGF11, FGF8, FGFR4, FGFRL1, FGL1, FIBCD1, FJX1, FLNB, FLOT1, FLT3LG, FN3K, FNBP1, FOCAD, FOXE1, FOXK2, FOXO3, FOXP1, FRMD5, FRS2, FRYL, FSCN1, FSTL1, FUCA2, FURIN, FZD5, G3BP2, GAB1, GABRE, GADD45B, GAL, GALE, GALK1, GALNT16, GALNT2, GAN, GAPDH, GAS2L3, GATD3, GBE1, GCLC, GCNT3, GDF6, GFRA2, GGA1, GGA2, GGACT, GIGYF2, GINS1, GINS3, GJA3, GLDC, GLG1, GLIPR1, GLIS1, GMPPA, GMPPB, GNA14, GNAI1, GNAI3, GNAQ, GNAT1, GNE, GNG2, GOLGA6L2, GOLM1, GOLM2, GPAM, GPATCH2L, GPBP1, GPC1, GPC6, GPD1L, GPHN, GPKOW, GPR12, GPR176, GPR39, GPR68, GPRC5A, GRAP, GRAPL, GRB10, GRB2, GREM2, GRHL1, GRID1, GRIK5, GRIN3B, GRM3, GRPEL2, GSDME, GTF2IRD2, GTF2IRD2B, GTPBP2, GYG1, H2AX, H2BC12, H2BC18, H2BC5, H3-3A, HABP4, HAND1, HAPSTR1, HAVCR1, HBEGF, HEBP2, HEG1, HERC3, HERC4, HES1, HEXIM1, HHAT, HHIPL2, HHLA1, HIC1, HILPDA, HIP1R, HIPK3, HIVEP2, HK1, HK2, HLA-C, HMGA2, HMOX1, HNF1B, HNRNPD, HNRNPH1, HOPX, HPS3, HS3ST3B1, HS6ST1, HSDL1, HSP90AB1, HSPA9, HSPB1, HTR1A, HYI, ID3, IDH2, IDUA, IFIT2, IFRD1, IFT70A, IFT74, IGSF9B, IL1RAP, IL20RB, IL36R, IMPDH2, INA, INAFM2, INHBA, INIP, INSIG1, INSIG2, INSM1, INTS10, INTS2, IPCEF1, IPO13, IRAK2, IRS1, ISLR, ISOC1, ITGA11, ITGA4, ITGB1, ITGB2, ITPKB, JAK1, JAM3, JPH3, JPT1, KANK1, KCMF1, KCNA5, KCNAB1, KCNE4, KCNH3, KCNMA1, KCNV2, KCTD11, KDM1A, KDM2A, KDM3A, KDM4B, KDM4C, KDM5A, KDM5B, KIAA0040, KIAA1614, KIAA1671, KICS2, KIF21B, KIFC3, KIRREL1, KLF4, KLF6, KLF7, KLF9, KLHDC3, KLHL22, KLHL23, KLHL5, KMT2A, KMT2C, KPNA3, KPNA5, KRABD2, KRCC1, KRR1, KRT72, LAMB1, LAMC1, LAMC3, LAMTOR3, LARP1, LATS1, LATS2, LBH, LCLAT1, LDHA, LDHAL6B, LDLRAD3, LEKR1, LEPROT, LGALS1, LGALS13, LGALS8, LGALSL, LHFPL2, LHPP, LIF, LIN54, LMX1B, LNPK, LOX, LRCH1, LRIF1, LRIG3, LRP1, LRP5, LRRC58, LRRC59, LRRC69, LRRC72, LRRFIP1, LRRN2, LSM10, LSM14A, LSM14B, LTBP2, LTO1, LUC7L3, LUZP1, LUZP2, LVRN, LYSMD3, LYSMD4, LYZL2, LZTR1, MAB21L3, MACF1, MACROH2A2, MAD2L1, MAF, MAFF, MAGOHB, MALL, MALSU1, MAML2, MAML3, MAN2C1, MAP2K1, MAP2K3, MAP3K13, MAP3K15, MAP3K20, MAP3K21, MAP3K5, MAP3K7, MAP6, MAP7, MAPK1, MAPRE3, MARCHF2, MAST2, MAT2A, MBLAC1, MCMBP, MDFIC, MDM2, MDM4, MED15, MED18, MEGF9, MEIS2, MELTF, MEOX1, MET, METAP1, METTL22, MGAT5B, MGLL, MGST3, MIA2, MIB2, MICAL1, MICAL2, MICALL1, MISP, MKRN3, MLANA, MLLT10, MLLT3, MLPH, MLST8, MMAA, MMP19, MMP24OS, MNMIP1, MNS1, MOGS, MORC4, MPI, MPV17L, MROH5, MRPL22, MRPS14, MRPS18A, MRPS23, MRPS24, MRS2, MS4A18, MSANTD3, MSN, MSTO1, MT1X, MTCH2, MTERF2, MTFP1, MTG1, MTHFD1L, MTHFD2, MTHFS, MTIF3, MTURN, MUC1, MXI1, MYB, MYBL1, MYH10, MYH11, MYL6B, MYO5C, MYOM2, MYOZ3, MYPN, NAA10, NAA25, NAA30, NAB1, NAB2, NADK2, NAF1, NAMPT, NAP1L1, NARF, NARS1, NASP, NAT10, NAV1, NAXE, NCAPG2, NCKIPSD, NCOA5, NCOR2, NDEL1, NDFIP1, NDRG1, NDUFA1, NDUFAF4, NDUFB10, NDUFS7, NEBL, NECTIN3, NEDD4, NEDD9, NFASC, NFAT5, NFATC1, NFIA, NFIL3, NFRKB, NFU1, NFYB, NHLRC1, NIBAN2, NKAP, NKX2-5, NLRP1, NLRP11, NMT2, NNMT, NOL12, NOP53, NOS1, NOS2, NPAS2, NPC1, NPM1, NPR3, NPY4R, NR1D1, NR2C1, NR2F2, NR4A2, NRP2, NRXN3, NSD1, NSFL1C, NSMCE3, NSMCE4A, NSRP1, NT5DC1, NT5E, NUDT13, NUDT18, NUMB, NUP205, NUP58, NUP93, NXT2, OAS2, OC90, ODAD1, ODF1, OLIG1, ONECUT3, ORAI3, ORC6, ORM1, OSGIN1, OSGIN2, OSTM1, OXSR1, P3H3, P4HA1, P4HA2, PACRGL, PAFAH1B2, PANK2, PAPOLG, PAPPA, PAPPA2, PAQR5, PARP10, PARP16, PARP6, PARVB, PATJ, PAWR, PCDHA6, PCF11, PCMT1, PCOLCE2, PCSK1, PDE7A, PDE8A, PDGFB, PDGFC, PDGFRA, PDIA5, PDK1, PDK3, PDS5B, PDYN, PEMT, PER2, PET117, PEX2, PEX26, PFDN4, PFKFB3, PFKL, PFKP, PGAM1, PGCKA1, PGK1, PGP, PGRMC1, PGRMC2, PHF5A, PHIP, PHKA1, PHKG2, PHLDB1, PHLPP1, PHOX2B, PHPT1, PICALM, PIGA, PIGR, PIGS, PIK3R1, PIMREG, PIP, PIP4P2, PIP5KL1, PIRT, PKD1L2, PKM, PKNOX1, PKP1, PKP2, PKP3, PLAC8, PLB1, PLCG2, PLCXD3, PLD5, PLEKHA6, PLEKHA7, PLEKHG3, PLEKHG7, PLEKHM3, PLIN2, PLOD2, PLPP5, PLXNB2, PLXNC1, PLXND1, PMAIP1, PMVK, PNCK, PNMA2, PNPLA6, PNPLA8, PNRC1, POFUT4, POLDIP3, POLG, POLI, POLR2M, POLR3E, POLRMT, POU4F1, PPARG, PPARGC1A, PPARGC1B, PPFIA4, PPFIBP2, PPIA, PPIE, PPP1CB, PPP1R15A, PPP1R21, PPP1R3C, PPP1R3E, PPP1R3G, PPP2R1A, PPP2R2A, PPP3CA, PPP4R2, PPP4R3A, PPP4R3B, PPP6R3, PPY, PRAG1, PRDX1, PRELID2, PRICKLE2, PRICKLE3, PRKCE, PRKD1, PRLHR, PRND, PROKR2, PRP4K, PRPS1, PRPS2, PRPSAP2, PRR15, PRR5L, PRRC1, PRRG1, PRSS35, PRTG, PRXL2A, PSAT1, PSD3, PSEN2, PSMA6, PSMG4, PTGDS, PTGER2, PTGER4, PTGS2, PTK2, PTMA, PTP4A1, PTP4A2, PTPDC1, PTPN3, PTPRB, PTPRC, PTPRF, PTPRH, PTPRJ, PTPRK, PTPRN2, PTPRO, PTX3, PUDP, PUM2, PUM3, PUS1, PWWP2A, PWWP2B, PYGL, QSER1, QSOX1, QTGAL, QTMAN, R3HCC1, R3HCC1L, R3HDM2, RAB11FIP4, RAB14, RAB1A, RAB31, RAB40B, RAB6A, RAB8B, RAB9A, RABEPK, RAD23A, RAD54B, RALB, RALGAPA2, RALGPS2, RAMP1, RAN, RAP1B, RAP2B, RAPGEF6, RAPGEFL1, RARRES1, RASD1, RBBP7, RBCK1, RBM43, RBPJ, RBX1, RCL1, RCOR2, RECK, REEP4, RELL1, RELT, RERGL, RFTN1, RGCC, RGS10, RGS16, RGS7BP, RGS9, RHBDD1, RHOD, RHOF, RIC1, RIMKLA, RIN2, RING1, RIOK2, RIOK3, RIT1, RLF, RMDN3, RMND5B, RMP64, RNASET2, RNF122, RNF130, RNF145, RNF181, RNF24, RNF26, RNF4, RNF6, RNPEPL1, RPA3, RPH3AL, RPL3, RPS20, RREB1, RSBN1, RTKN2, RTL5, RTL9, RXRA, S100A10, SACK1G, SAMD11, SAMD14, SAMD4A, SAP30, SAT1, SBDS, SBNO1, SBSPON, SC5D, SCAMP2, SCAMP3, SCAP, SCARA5, SCARB1, SCD, SCO2, SCYL1, SDC1, SDS, SEC14L1, SEC14L5, SEC22A, SEC61A2, SEC63, SELENOO, SEMA3B, SEMA4B, SERGEF, SERPINB1, SERPINE1, SERPINE3, SERTAD1, SERTAD2, SF3B1, SF3B6, SFMBT1, SFMBT2, SFTPA2, SFXN1, SGSM3, SH2D1B, SH2D4A, SH3GL2, SH3PXD2B, SH3RF2, SHC3, SHC4, SHISA9, SHLD1, SHOC1, SHPRH, SHROOM4, SIAH1, SIDT2, SIK1, SIRPA, SKIC8, SLBP, SLC14A1, SLC18A2, SLC19A1, SLC22A25, SLC25A1, SLC25A14, SLC25A15, SLC25A23, SLC25A33, SLC25A37, SLC25A43, SLC25A51, SLC25A53, SLC28A1, SLC2A11, SLC2A3, SLC35E1, SLC35F4, SLC39A11, SLC39A8, SLC41A1, SLC44A1, SLC45A3, SLC46A3, SLC4A7, SLC4A9, SLC5A11, SLC5A2, SLC5A4, SLC60A2, SLC6A19, SLC6A6, SLC6A9, SLC7A13, SLC7A2, SLC7A5, SLC9A8, SLC9C1, SLCO1B3, SLF2, SMAD3, SMAD7, SMAP1, SMAP2, SMARCA2, SMARCAL1, SMARCC1, SMARCC2, SMIM11, SMIM14, SMIM29, SMS, SMTN, SMUG1, SMURF1, SNAI3, SNAP23, SNAPC3, SNRPB2, SNRPE, SNX6, SOAT1, SOCS3, SORBS1, SORL1, SOST, SOWAHD, SOX13, SOX4, SP4, SPAG4, SPATA31D1, SPATA6L, SPEF2, SPICE1, SPIN1, SPNS1, SPNS2, SPOCK1, SPOCK2, SPOCK3, SPRY1, SPTAN1, SPTB, SPTBN2, SPTY2D1, SRI, SRP54, SRSF3, SRSF4, SSR1, ST18, STAT5B, STAU2, STC1, STC2, STK11, STK17A, STK32C, STK35, STN1, STRIP2, STX6, SUGT1, SULF2, SUPT16H, SVIL, SVIP, SYCP2L, SYDE1, SYN3, SYNCRIP, SYNE4, SYNJ2, SYT13, SYT15, SYT2, SZRD1, TAB2, TAF9B, TAPBP, TAS1R3, TASOR, TBC1D1, TBC1D15, TBC1D19, TBC1D22A, TBC1D23, TBC1D31, TBC1D32, TBC1D3G, TBC1D4, TBC1D8B, TBC1D9B, TBCC, TBL2, TBX15, TBX18, TBX3, TCEAL4, TCF25, TCF3, TCF7, TCF7L2, TEC, TENM2, TENT5A, TET1, TET2, TEX15, TFAP4, TFE3, TFG, TFRC, TGFB2, TGFBI, TGFBR2, TGM2, TGM6, THOC7, THRAP3, TIAL1, TICRR, TIFA, TIMM10, TIMP2, TIMP4, TINCR, TKT, TLCD1, TLE3, TLE6, TLR3, TM2D3, TM4SF18, TM4SF4, TM9SF3, TM9SF4, TMC7, TMED1, TMED4, TMEM115, TMEM128, TMEM130, TMEM131, TMEM141, TMEM144, TMEM179B, TMEM181, TMEM184C, TMEM218, TMEM225B, TMEM248, TMEM263, TMEM270, TMEM39A, TMEM44, TMEM45A, TMEM86A, TMEM87B, TMEM92, TMX4, TNFAIP8, TNFRSF10D, TNFRSF13B, TNFSF10, TNFSF9, TNIK, TNIP1, TNK1, TNPO1, TNS1, TOMM20, TOP3B, TOX, TPI1, TPM1, TPM4, TPPP, TPST1, TRABD2B, TRAPPC12, TRERF1, TRIB3, TRIM29, TRIM8, TRIM9, TRIO, TRIT1, TRMU, TRPS1, TSEN2, TSHR, TSKU, TSPAN16, TSPAN3, TSPAN5, TSTD3P, TTC21B, TTLL3, TTN, TUBB6, TULP3, TUT7, TWF1, TXNL1, TXNRD1, UACA, UBAP1, UBAP2, UBC, UBE2T, UBE3C, UBL3, UBL4A, UBN2, UBP1, UBXN4, UBXN6, UBXN8, UCN2, UGP2, ULK1, UMAD1, UNC13B, UNC5B, UNC93A, UPF2, UPRT, UQCC1, USO1, USP11, USP25, USP34, USP43, USP44, USP7, USP8, USP9X, UTP14A, UXS1, UXT, VAMP3, VAPA, VASH2, VDAC1, VDAC2, VDR, VEGFA, VEGFC, VEZF1, VIPR2, VKORC1, VPS35L, VPS37D, VPS41, VRK1, VSIG1, VWA7, WASHC3, WDR1, WDR24, WDR26, WDR33, WDR45B, WDR55, WDR82, WHRN, WNT3, WNT8B, WNT9A, WRNIP1, WSB1, WTAP, XCL2, XPOT, XPR1, XTBD1, XXYLT1, YBX2, YBX3, YIPF6, YTHDC1, YTHDF3, YWHAZ, ZACN, ZBTB10, ZBTB14, ZBTB35, ZBTB44, ZBTB7B, ZC2HC1A, ZC3H10, ZC3H12D, ZC3H15, ZC3H6, ZC3HAV1L, ZDBF2, ZDHHC14, ZDHHC20, ZDHHC7, ZDHHC9, ZFHX3, ZFP36L1, ZFP62, ZFP69B, ZHX2, ZIC2, ZIC5, ZMAT3, ZMYM3, ZMYND11, ZNF114, ZNF117, ZNF12, ZNF143, ZNF16, ZNF180, ZNF184, ZNF202, ZNF223, ZNF23, ZNF26, ZNF263, ZNF287, ZNF292, ZNF300, ZNF311, ZNF318, ZNF324B, ZNF33A, ZNF362, ZNF395, ZNF462, ZNF470, ZNF536, ZNF544, ZNF566, ZNF584, ZNF585A, ZNF609, ZNF629, ZNF653, ZNF678, ZNF704, ZNF710, ZNF764, ZNF770, ZNF789, ZNF800, ZSCAN12, ZSWIM6, ZXDC

Column: 41467_2021_21687_MOESM6_ESM.xlsx-G_H460_peaks-Unnamed_8
Caption: acute activation and repression, and HIF1A chromatin binding as measured by ChIP-seq (Supplementary Data **3**)  Supplementary Data 3
Genes (1581): A4GALT, AAAS, ABCC12, ABCC9, ABCF1, ABHD12, ABHD2, ABL1, ABRAXAS2, ABTB2, ACAD9, ACBD5, ACO1, ACSF3, ACSL4, ACSM6, ACTB, ACTR3B, ACVR2A, ADAM17, ADAMTS1, ADAMTS6, ADAP1, ADAR, ADGRD1, ADGRE1, ADGRL2, ADIPOR2, ADORA2B, ADPRS, ADRB2, ADSL, ADSS2, AFAP1, AFAP1L1, AFG3L2, AGAP1, AGBL5, AGPAT2, AJUBA, AK2, AK4, AKAP1, AKAP10, AKAP12, AKR1C3, ALDH3B1, ALDH7A1, ALDOA, ALDOC, ALG13, ALG14, ALG9, ALKBH5, ALMS1, AMD1, AMN1, AMOTL2, ANGPTL4, ANKRD18B, ANKRD36B, ANKRD37, ANKRD39, ANKRD44, ANKRD46, ANKRD60, ANO7, ANO8, ANP32A, ANXA4, ANXA5, AOPEP, AP1G2, AP2B1, AP2S1, AP3M2, AP5Z1, APLN, APOL6, ARFGEF3, ARHGEF10, ARHGEF16, ARHGEF25, ARHGEF37, ARHGEF6, ARID2, ARID3A, ARL4A, ARL6IP4, ARNT, ARPC3, ART3, ASL, ASPH, ASPN, ASS1, ATG10, ATIC, ATL2, ATOSB, ATOX1, ATP13A2, ATP2A2, ATP5PO, ATP6V1F, ATP9A, ATRN, ATXN2L, ATXN7L2, AVEN, AVPI1, AVPR1B, AXL, B3GNT4, B4GALT5, B4GALT7, BACH1, BAG3, BAG6, BAIAP2L1, BCAR1, BCAT2, BCKDHB, BCKDK, BCL2A1, BCORL1, BDNF, BEGAIN, BHLHE41, BIN1, BIRC3, BLTP2, BMI1, BMP6, BNIP3, BOD1, BPNT2, BPTF, BRCA2, BRD3OS, BRI3, BRK1, BRMS1L, BRWD3, BSG, BTBD16, BTN3A2, C10orf143, C17orf75, C1orf21, C1orf52, C1orf53, C2CD4B, C2orf42, C5orf24, C7orf57, C8orf58, C9orf153, C9orf57, CA12, CA9, CABIN1, CABLES1, CACUL1, CADM1, CALD1, CALM2, CAMK2D, CAMLG, CAND1, CANX, CARHSP1, CASC3, CASP8, CASZ1, CBX2, CBX7, CBY3, CCAR2, CCDC107, CCDC110, CCDC124, CCDC15, CCDC174, CCDC34, CCDC57, CCDC80, CCDC88C, CCDC89, CCDC91, CCL20, CCL25, CCN2, CCN4, CCNG2, CCNI, CCNJL, CCNL1, CCSAP, CCT4, CD226, CD28, CD63, CD70, CDC27, CDC42EP1, CDC42EP4, CDC73, CDCP1, CDH13, CDK19, CDK4, CDK5RAP2, CDKN2C, CDKN2D, CDO1, CENPH, CEP85L, CERS5, CERS6, CFAP251, CFAP410, CGREF1, CHAF1B, CHAMP1, CHERP, CHIC2, CHL1, CHRAC1, CHSY1, CIC, CITED2, CKAP2L, CLCNKB, CLGN, CLIC4, CLK1, CLK2, CLK3, CLP1, CLPB, CLTCL1, CNNM1, CNOT1, CNOT8, CNTN1, COA6, COA7, COG1, COIL, COL21A1, COL5A2, COMMD2, COMTD1, COPB1, COPS4, COPZ2, COQ10B, COQ5, CORO1C, CORO2A, COX19, COX20, COX5A, COXFA4L2, COXFA4L3, CPEB4, CPED1, CPLX3, CPOX, CPS1, CRABP1, CRADD, CREBBP, CREBZF, CREG2, CRKL, CRYAA, CRYBG3, CSRP2, CTBP2, CTDSP1, CTDSP2, CTDSPL2, CTH, CTIF, CTSC, CTSO, CX3CR1, CXCL5, CXCL8, CXXC1, CXXC5, CYCS, CYP11A1, CYP1B1, CYP26A1, CYP46A1, CYP4F22, CYRIB, CYSTM1, DAG1, DBNL, DCAF1, DCAF10, DCAF4, DCUN1D5, DDB2, DDIT4, DDX21, DDX39A, DDX3Y, DDX41, DDX47, DDX55, DEK, DELE1, DENND1A, DENND1B, DENND3, DENND4B, DERL1, DGAT1, DGKD, DHODH, DHRS13, DHRS3, DHX30, DHX8, DIAPH1, DIPK2A, DISC1, DKC1, DLGAP4, DMRTA2, DMTF1, DNAJB2, DNAJC2, DOCK7, DOT1L, DPAGT1, DPH1, DPP9, DPY19L1, DPYSL2, DPYSL3, DPYSL4, DRC10, DSN1, DTD1, DUS3L, DUSP1, DUSP10, DUSP14, DUSP2, DUSP29, DUSP4, DYM, DYNLT3, DZIP1L, E2F6, EBAG9, ECH1, ECHS1, ECPAS, EDEM1, EDN2, EED, EEF1A2, EEF1AKMT2, EFEMP2, EFHC1, EFNA1, EGFLAM, EGFR, EGLN1, EGLN2, EGLN3, EHBP1L1, EHD1, EHF, EI24, EID1, EIF2AK1, EIF2B3, EIF2S2, EIF3A, EIF3B, EIF3D, EIF4A2, EIF4A3, EIF4ENIF1, EIF4H, EIF5A, ELANE, ELF2, ELOVL6, EMC9, EMD, ENAH, ENC1, ENO1, ENO2, ENOSF1, ENPP2, ENTPD4, EOMES, EPAS1, EPB41, EPHA3, EPN2, EPS15L1, EPS8L1, ERAL1, ERGIC3, ERO1A, ERO1B, ERRFI1, ESCO1, ESRP1, ESRP2, ESRRA, ESYT1, ETV3, ETV4, EVL, EXO1, EXOC2, EXT1, FABP2, FABP5, FADD, FADS1, FADS2, FAM117B, FAM120A, FAM120B, FAM162B, FAM168A, FAM174A, FAM174C, FAM199X, FAM216B, FAM234A, FAM234B, FAM76A, FAM89B, FAM9C, FANCC, FANCI, FANCM, FASLG, FBL, FBXL17, FBXO21, FBXO42, FCHO2, FEM1C, FGF11, FGFR1, FGFRL1, FHL1, FHOD3, FIGNL1, FKBP3, FKBP8, FLNB, FLOT1, FLRT2, FLYWCH2, FN1, FNTB, FOSL1, FOSL2, FOXB1, FOXD1, FOXJ2, FOXJ3, FOXO3, FRMD8, FSCN1, FTL, FTSJ1, FYB2, FZD5, FZD7, GABARAPL2, GABPB2, GABRE, GAD1, GADD45A, GADD45B, GALC, GALNT18, GAN, GAPDH, GAS2L1, GBE1, GCNT1, GEMIN8, GJA3, GK, GKAP1, GLB1L2, GLE1, GLI1, GLIS3, GLRX, GLRX3, GLS, GMPPA, GNA12, GNAI3, GNE, GOLGA1, GOLGA6L2, GOLGA6L7, GOLM2, GOSR2, GPBP1, GPR157, GPR37L1, GPRIN3, GPT2, GPX4, GRAPL, GRB2, GREM2, GRHL3, GRK2, GRK5, GRK6, GRPEL1, GRSF1, GRXCR2, GSK3B, GSTO1, GTF2I, GTF2IRD1, GTF2IRD2B, H2BC12, H2BC18, H2BC5, HACD1, HACD3, HAND1, HAPSTR1, HAX1, HBEGF, HCN4, HECTD1, HECTD2, HES1, HEXIM2, HFE, HHAT, HIF1AN, HILPDA, HIPK3, HIVEP1, HIVEP2, HJURP, HK1, HK2, HLA-A, HM13, HMGB1, HMGB2, HMGCL, HMGN2, HMGN4, HMHB1, HMOX2, HNRNPA3, HNRNPC, HNRNPD, HNRNPL, HOXB13, HP1BP3, HPCAL1, HPRT1, HPS6, HR, HS3ST3A1, HSF4, HSP90AB1, HSPA13, HSPA5, HSPA9, HTRA1, HVCN1, IARS2, ID3, IDS, IER3IP1, IFI16, IFNAR1, IFNGR2, IFRD2, IFT140, IFT70A, IGFBP3, IL36R, IL6R, ILF2, IMMP2L, INF2, ING2, INO80C, INSIG1, INSIG2, INTS1, INTS14, IP6K1, IPMK, IPO13, IPO4, IQCN, IQGAP1, IREB2, IRF2BP2, ISCA1, ISOC1, ITFG2, ITGA2B, ITGB1, ITGB5, ITPK1, ITPKB, JADE1, JAK1, JAKMIP3, JARID2, JCAD, JPH2, JPT1, JUND, KANK1, KAT6B, KBTBD2, KBTBD8, KCMF1, KCNE4, KCNIP3, KCNJ6, KCNK6, KCNN1, KCNS1, KCTD11, KCTD12, KCTD13, KCTD15, KCTD18, KDM1A, KDM3A, KDM4B, KDM4C, KDM5B, KDM5C, KDSR, KEAP1, KHDRBS1, KIAA1671, KICS2, KIF12, KIF16B, KIF27, KIF4B, KIFC1, KIFC3, KLF12, KLF4, KLF6, KLF9, KLHDC3, KMT2A, KMT2B, KNL1, KNSTRN, KPNA5, KRABD3, KRCC1, KREMEN1, KREMEN2, KRT19, L3MBTL3, LAMC1, LAMTOR3, LAP3, LAPTM4A, LARP6, LASP1, LBH, LDHA, LDLR, LDLRAD1, LEKR1, LEPROTL1, LGALS3, LGALS8, LGALS9, LHFPL6, LHFPL7, LIF, LIG3, LIMA1, LIMD1, LIPT2, LMO1, LMX1B, LNPEP, LNPK, LOC728743, LPIN1, LPIN2, LRFN4, LRP10, LRP12, LRP1B, LRRC59, LRRFIP1, LSM12, LSM14A, LTBR, LUC7L2, LUC7L3, LYPLA1, LYSMD3, MAB21L3, MACIR, MACO1, MACROD1, MADD, MAFA, MAFF, MAGOHB, MALL, MALSU1, MAML3, MAP2K4, MAP3K13, MAP3K20, MAP4, MAPK12, MAPRE1, MARCHF1, MARCHF6, MARCHF9, MARK1, MAT2A, MAX, MBD2, MBD3, MBNL2, MCAM, MCM2, MCTS1, MDM2, MEAK7, MED11, MED15, MET, METAP1, METRNL, METTL22, METTL2B, METTL3, MEX3B, MGST2, MIB2, MICALL2, MID1, MIER1, MIMS2, MINPP1, MLH3, MLLT1, MLLT3, MLN, MLX, MMP16, MMP20, MMP24OS, MNT, MPI, MPND, MPRIP, MPZL1, MR1, MRFAP1, MRGBP, MRPL1, MRPL17, MRPL23, MRPL28, MRPL33, MRPL58, MRPS15, MRPS31, MSH6, MSI2, MTCH2, MTF2, MTFP1, MTFR1L, MTHFD1L, MTHFD2L, MTHFS, MTMR11, MXD3, MXI1, MYH10, MYH9, MYL6, MYL6B, MYO5C, N4BP3, NAA20, NAA25, NAB2, NADSYN1, NAGA, NAMPT, NAP1L5, NAPB, NARF, NAT10, NAXE, NBAS, NBEAL2, NCAM1, NCAPH, NCKIPSD, NCLN, NCOA5, NCOR2, NCR2, NDC1, NDUFA1, NDUFA10, NDUFA7, NDUFB10, NDUFB8, NDUFV2, NEBL, NECAP2, NEDD9, NEFM, NEGR1, NEIL3, NEK1, NEU1, NFAT5, NFE2L1, NFIA, NFIL3, NFKBIA, NFU1, NHLRC1, NIBAN2, NIM1K, NIPSNAP3B, NKAP, NMB, NME9, NMRAL1, NMT2, NOB1, NOCT, NONO, NOP53, NPAS2, NPEPL1, NPR3, NPY4R, NR0B1, NR1D1, NR2F1, NR4A2, NR4A3, NRAP, NRCAM, NRF1, NRG4, NRN1, NSD1, NSG2, NSMAF, NSMCE3, NT5C2, NT5E, NTM, NTMT1, NTRK2, NUCKS1, NUDT13, NUMB, NUP160, NUP58, NUP93, NXPH1, NYAP2, OAS3, OCRL, ODAD1, ODF2, OGDH, OLIG1, OPA3, OPN3, ORAI3, OSBPL1A, OTP, OXSR1, P4HA1, P4HA2, P4HB, PAIP2, PALMD, PANK1, PARK7, PARP1, PARP16, PATL1, PAX7, PAX8, PBK, PBX1, PC, PCDH9, PCF11, PCM1, PCSK1, PCSK5, PDCL3, PDE6D, PDE7B, PDGFB, PDGFC, PDGFRL, PDHB, PDIA6, PDK1, PDK3, PDS5B, PFKFB3, PFKL, PFKP, PGAM1, PGD, PGGT1B, PGK1, PGM2, PGM2L1, PGRMC2, PGS1, PHB1, PHF10, PHF3, PHKG2, PHLDA1, PHPT1, PHYKPL, PIAS1, PIAS3, PICALM, PIF1, PIGA, PIK3C3, PIM1, PIM3, PIP4P2, PITPNC1, PITRM1, PKD1, PKIA, PKM, PKP2, PKP3, PLA2G4A, PLA2G7, PLCB1, PLCXD2, PLEK2, PLEKHA2, PLEKHH3, PLIN2, PLIN3, PLXNB3, PNCK, PNPLA8, PNRC1, POFUT4, POGLUT1, POLI, POLR2M, POLR3H, POM121C, PPARGC1A, PPFIA1, PPFIA4, PPFIBP1, PPIF, PPIH, PPOX, PPP1CB, PPP1R15B, PPP1R21, PPP1R3B, PPP1R3C, PPP1R3E, PPP1R3G, PPP1R8, PPP2R5B, PPP2R5C, PPP3R1, PPP4R2, PPP4R3B, PRDX1, PRDX4, PREB, PRELID2, PREP, PRG4, PRICKLE3, PRKCE, PRMT3, PRPS1, PRR5L, PRRC1, PRTG, PRUNE2, PSD3, PSMA6, PTBP1, PTCH1, PTCHD3, PTER, PTGER4, PTGES3, PTGFRN, PTGR1, PTGS2, PTK6, PTMA, PTP4A1, PTPN1, PTPN3, PTPRB, PTPRC, PTPRJ, PTPRM, PTPRO, PTPRU, PTTG1IP, PUDP, PURA, PWWP2B, PYGB, PYGL, PYGO2, QKI, QPCT, R3HCC1L, R3HDM2, RAB11FIP5, RAB13, RAB20, RAB26, RAB31, RAB6A, RAB8A, RAC3, RAD21L1, RAD23B, RAD51, RAD52, RALGDS, RAN, RAP1GAP, RAP1GDS1, RAP2A, RAPGEF6, RASA1, RASA3, RAVER1, RBM17, RBM47, RBM8A, RBMS1, RBPJ, RBX1, RC3H1, RCC2, RCCD1, RCE1, RCN3, RCOR1, RCOR2, RDH11, REEP1, RELA, RFX3, RGS2, RHBDF2, RHOBTB3, RHOG, RHPN2, RIN1, RIOK3, RLF, RLIG1, RMP64, RNF114, RNF135, RNF138, RNF144B, RNF145, RNF185, RNF187, RNF19A, RNF2, RNH1, RNPEPL1, ROPN1B, RPEL1, RPF2, RPH3AL, RPL10, RPL18, RPL22L1, RPP14, RPP25, RPP25L, RPS13, RPS3, RPS6KA4, RPS6KB2, RPS7, RPS9, RRAGD, RRM1, RRP1, RSAD1, RSPH3, RSPO3, RTTN, RUBCNL, RUNDC3B, RUNX1, RUNX2, RWDD1, RYBP, S100A10, SAMTOR, SAP30, SARDH, SART1, SAV1, SBNO1, SBNO2, SCAF11, SCAF4, SCARA5, SCARB1, SCD, SCYL1, SEC14L5, SEC23A, SEC23IP, SEC24A, SEC24C, SEC24D, SEC61A2, SEC63, SEMA3B, SEMA3C, SEMA4B, SEMA4C, SERBP1, SERGEF, SERTAD1, SERTAD2, SERTAD3, SETBP1, SETD1A, SFR1, SGF29, SGO2, SH3BP5L, SH3PXD2B, SHOC1, SIAH2, SIK1, SIRAL2, SIX5, SKIDA1, SLAIN2, SLBP, SLC12A4, SLC12A9, SLC18B1, SLC19A1, SLC22A4, SLC25A1, SLC25A18, SLC25A23, SLC25A26, SLC25A36, SLC25A37, SLC25A39, SLC25A51, SLC27A5, SLC2A11, SLC2A3, SLC30A1, SLC33A1, SLC35B1, SLC35E1, SLC35E2B, SLC35E3, SLC35F5, SLC37A4, SLC38A1, SLC39A13, SLC39A14, SLC39A8, SLC44A1, SLC45A1, SLC46A2, SLC6A19, SLC6A6, SLC6A8, SLC7A11, SLC7A2, SLC7A5, SLFN5, SLTM, SMAD7, SMAP1, SMAP2, SMARCC1, SMARCD1, SMG1, SMIM10, SMIM10L2A, SMIM29, SMS, SMTN, SMYD2, SNAI1, SNAI2, SNAPC2, SNAPC3, SNF8, SNRNP27, SNRPE, SNX13, SNX14, SNX18, SNX29, SNX8, SOST, SOWAHD, SP140L, SPAG4, SPAG7, SPEF1, SPICE1, SPMIP2, SPNS1, SPRED1, SPRED2, SPRY1, SPRYD7, SPTAN1, SPTBN1, SQSTM1, SRBD1, SRC, SRCIN1, SRD5A3, SREBF2, SREK1, SRF, SRP19, SRP68, SRPRB, SRRM1, SRSF10, SRSF4, SRSF7, SSR1, ST3GAL1, STAC, STAT6, STBD1, STC1, STC2, STEAP3, STIM2, STK10, STK11, STK17B, STK25, STK32C, STMP1, STN1, STOX1, STRADA, STX6, STXBP1, SUB1, SUCO, SULF1, SULT1A1, SUN1, SUPT20HL2, SYDE1, SYN3, SYNCRIP, SYT2, SYT7, TAF15, TAF9B, TANC2, TAOK1, TARS1, TATDN2, TBC1D1, TBC1D22A, TBC1D32, TBC1D4, TBC1D8B, TBC1D9B, TBCA, TBCEL, TBK1, TBL2, TBPL1, TBX1, TBX3, TBXT, TCERG1, TCF25, TCF3, TCF7L1, TCF7L2, TCIM, TCP11L2, TEC, TENM2, TENT4A, TENT4B, TENT5A, TES, TESK1, TET2, TFB1M, TFPI, TFRC, TGM3, THEM4, THUMPD3, TIAL1, TIGD2, TIMM17A, TIMM44, TLCD3A, TLR3, TLR5, TM2D3, TM4SF20, TM9SF2, TMED1, TMEM107, TMEM144, TMEM14C, TMEM165, TMEM177, TMEM178B, TMEM18, TMEM212, TMEM223, TMEM248, TMEM259, TMEM263, TMEM266, TMEM39A, TMEM39B, TMEM45A, TMEM9, TMSB4X, TMSB4Y, TNIP1, TNN, TOB2, TOM1, TOMM20, TOMM40, TOMM6, TOPBP1, TOR1AIP1, TOR3A, TPBGL, TPD52, TPI1, TPM4, TRABD2A, TRAPPC5, TRAPPC9, TRDMT1, TREH, TRERF1, TRIB1, TRIB3, TRIL, TRIM33, TRIM37, TRIM47, TRIM55, TRIM9, TRIO, TRIOBP, TRIP11, TRIT1, TRMT61A, TRMU, TRPM7, TSC22D4, TSFM, TSKU, TSPAN16, TSPAN5, TTC21B, TTC5, TUBA1B, TUBAL3, TUBB4B, TUBGCP3, TWF1, TWSG1, TXNDC11, TYSND1, U2SURP, UACA, UBAP2, UBB, UBC, UBE2I, UBE2R2, UBE2T, UBE3A, UBP1, UBXN4, UBXN6, UFM1, UFSP2, UGCG, UGP2, UGT3A2, UMPS, UNC13B, UNC5B, UNC93B1, UPF3B, UPRT, UQCC6, UQCRC2, USF2, USO1, USP1, USP15, USP22, USP3, USP32, USP4, USP42, USP9X, USPL1, UVSSA, UXT, VAMP4, VAPA, VAPB, VASP, VDAC1, VDAC2, VEGFA, VEGFC, VIT, VKORC1, VPS18, VPS35L, VPS45, VPS53, VSIR, VWA5B1, WASHC3, WDFY2, WDR41, WDR44, WDR45B, WDR5, WDR74, WDR82, WDR90, WDR91, WRNIP1, WSB1, WTAP, WWP2, XPNPEP1, XPR1, XXYLT1, YARS1, YEATS2, YJU2B, YWHAZ, YY1, ZBTB2, ZBTB32, ZBTB35, ZBTB40, ZC3H10, ZC3H12D, ZC3H14, ZC3H18, ZC3H6, ZC3HAV1L, ZCCHC2, ZCCHC3, ZDBF2, ZDHHC7, ZFHX3, ZFP42, ZIC2, ZKSCAN2, ZMYM3, ZMYND11, ZNF106, ZNF141, ZNF160, ZNF217, ZNF219, ZNF23, ZNF25, ZNF26, ZNF274, ZNF280B, ZNF292, ZNF296, ZNF33A, ZNF34, ZNF37A, ZNF395, ZNF425, ZNF432, ZNF446, ZNF470, ZNF518A, ZNF544, ZNF554, ZNF555, ZNF579, ZNF581, ZNF585A, ZNF653, ZNF655, ZNF703, ZNF76, ZNF770, ZNF782, ZNF786, ZNF789, ZNF81, ZNHIT6, ZRANB3, ZSCAN12, ZSCAN20, ZSWIM6
